Paper: PMC10252759
Source: Rummagene, which extracts columns of genes from supplementary tables. Genes are given as human symbols even where the study used another organism, and not in the table's order.

Column: ijms-24-09207.nxml--Antibody
Caption: The antibodies employed to evaluate ETCV and VUE are shown in **Table 1**  Antibodies used to characterize the inflammatory responseCD3CD4CD8CD20CD25CD68CD56Granzyme BTIA-1
Genes (5): CD4 CD68 CD8A NCAM1 TIA1
